Source: Rummagene, which extracts columns of genes from supplementary tables. Genes are given as human symbols even where the study used another organism, and not in the table's order.

Genes (15): CNKSR2, DNAJC1, ECHDC1, FABP3, MYOM3, PDE11A, REPIN1, SCOC, SH3BP5, SMAD9, SPG7, TFRC, TMED2, TNK2, YWHAE
Column: OMCL2015-732914.nxml--Function
Caption: the skeletal muscle tissues datasets revealed sex-specific, age-related differences. Specifically, the majority of DEGs (119/1**2**)  Age-regulated genes in human females' skeletal muscleLipid metabolismFABP3ECHDC1REPIN1Signal transduction/G protein signallingPDE11ATNK2SMAD9CNKSR2SH3BP5Stress responseCytoskeletonMYOM3ProteolysisSPG7DNAJC1TFRCCell death/apoptosisYWHAESCOCTransmembrane transportTMED2TranscriptionMitochondrial/translation

Paper: PMC4419258
